Paper: PMC11328080
Source: Rummagene, which extracts columns of genes from supplementary tables. Genes are given as human symbols even where the study used another organism, and not in the table's order.

Column: main.nxml-Table_1-Gene
Genes (18): FSTL1, GSN, SERINC1, GADD45B, KRTCAP2, CKB, COL6A2, LDLR, OLFML3, GAPDH, GNG11, RGS2, FLNA, COX7A1, DPYSL2, MYADM, KCNJ15, NFIC

Column: main.nxml-Table_2-id
Genes (32): TGFB1I1, RSRP1, FLNA, GSN, ABRACL, RGS2, SLC2A3, LDLR, SERINC1, MYADM, CLIC4, FSTL1, TCF4, GNG11, SERPINF1, CKB, PRSS23, DPYSL2, GADD45B, CLIC3, NFIC, OLFML3, KRTCAP2, RGCC, CORO1C, COL6A2, CRTAP, KCNJ15, TUBA1A, ZEB2, CALD1, COX7A1
